Source: Rummagene, which extracts columns of genes from supplementary tables. Genes are given as human symbols even where the study used another organism, and not in the table's order.

Genes (29): TRPV2 TRPA1 ORAI1 TRPM8 TRPV1 TRPM4 TRPC1 ITPR3 ORAI2 TRPV5 TRPM2 TRPM7 TRPC3 TRPM6 ITPR2 ORAI3 TRPC6 TRPC4 TRPV4 MCU STIM1 ITPR1 TRPM1 TRPV6 TRPC5 TRPM3 STIM2 TRPM5 TRPV3
Column: 41467_2022_28597_MOESM4_ESM.xlsx-Fig_1A-Unnamed_1

Genes (134): CDKN1A CXCL10 FOXQ1 FZD8 H2BC12 RAC2 SLC22A4 LRP10 HSD11B1 CDKN2A ESM1 EREG CSF2 MMP10 CXCL1 CHST11 UPP1 SPRY2 PLA2G4A MCOLN1 TNFRSF10D VEPH1 SERPINI1 GABRA2 BEX1 PI3 GRN STC1 SLC31A2 F2RL1 BDKRB2 USP53 SERPINA9 CLDN1 PRSS3 CHST2 GCH1 IL6 PTGS2 IL1A BPGM PRSS2 CSF3 MMP3 MMP12 IL1B H2AC6 OGFRL1 TSPAN13 LCE2B SERPIND1 CCL20 IVL LY96 CXCL6 NEFL H4C8 QPCT LPXN BMP2 FLRT3 C3 DNER KYNU MME CYP26B1 SQOR CTSK THBD PLAT SEMA3C GFPT2 GPNMB G0S2 PLEK2 SPRY4 VNN1 CXCL3 TNFSF15 GDF15 MMP1 SERPINB2 L1CAM LCE3D CCND2 SPATA18 DGAT2 RRM2B CDCP1 DPP4 IFIT3 CXCL5 IL24 H2BC21 NDP COL10A1 NRG1 PLAU SERPINB4 CXCR4 SLC16A6 CBLN2 SLC6A15 ACP3 AMPD3 STXBP1 ZNF432 COLEC10 TAGLN3 CST1 MLKL MRGPRX3 P2RX5 CLGN DUSP4 MCTP1 EHF IL13RA2 MICA IL1RAPL1 CARD6 ARRDC4 AREG PRDM1 ANGPTL4 DUSP6 CTSS E2F7 TREM1 ICAM1 APOD IGFBP5 BCL2A1 CDKN2B
Column: 41467_2022_28597_MOESM4_ESM.xlsx-Fig_S1M-Unnamed_2

Genes (7): TNFRSF1A IL6 ICAM1 TIMP1 CXCL1 SERPINE1 IL11
Column: 41467_2022_28597_MOESM4_ESM.xlsx-Fig_S8B-Unnamed_2

Paper: PMC8854551
